Paper: PMC11231768
Source: Rummagene, which extracts columns of genes from supplementary tables. Genes are given as human symbols even where the study used another organism, and not in the table's order.

Column: tcr-13-06-2913.nxml-Table_1-Gene
Genes (34): TNF, IL1R1, LAMP1, CASP8, ATG5, IL1B, TLR4, NT5E, LY96, IFNB1, IL10, BAX, CD47, MYD88, CXCR3, FOXP3, CALR, IL17RA, PRF1, NLRP3, IFNG, HSP90AA1, ENTPD1, PDIA3, P2RX7, CASP1, HMGB1, EIF2AK3, IFNGR1, STING1, IL17A, IFNA1, PIK3CA, IL6

Column: tcr-13-06-2913.nxml-Table_2-Gene
Genes (6): NT5E, PRF1, CXCR3, IL6, EIF2AK3, PIK3CA
